Gene lists read by software from the paper's tables and supplementary files (Rummagene). Names were converted to human gene symbols, whatever the organism studied; row order is not kept.

Genes (99): ABCA10, ABCC1, ACSL4, ALKBH2, ANO1, ARSF, ASCL1, AXL, BRF1, BRIP1, BTN2A1, C10orf88, CACNA1A, CAMP, CCDC167, CCDC184, CEP250, CFAP184, CFHR4, CHD7, CLCNKB, CR1L, CRYBG2, CTH, CTNND1, CYB5A, DEFB126, DLG3, DLL3, DNAH9, DOCK11, DRAP1, ENPEP, EOMES, ETV7, FAT1, FBXL4, GPSM1, GREB1L, GSE1, HECW2, HGS, HKDC1, HLA-DRB5, JAG1, KDM6B, KIAA1614, KIF19, L3MBTL1, LBX2, LIPE, LRRC32, LTBP2, MAML2, MAP3K9, MFGE8, MROH6, NALF2, NANOS2, NCR1, NEFH, NEIL3, NID2, NIPA1, OR4X2, OR8K5, OVCH1, PAK6, PDZD7, PHYHD1, PLAU, PLCH1, PLEKHA7, PPP6R1, SHCBP1L, SHROOM2, SIPA1L3, SLC17A3, SLC8A3, SORBS2, SRRD, SWT1, SYNJ1, SYT10, TEX55, TICRR, TLR5, TMX1, TRAF5, TRANK1, TTN, ZBED4, ZC3H4, ZFYVE19, ZNF280A, ZNF408, ZNF41, ZNF566, ZNF681
Column: ADVS-12-2410414-s003.xlsx-Sheet1-gene

Paper: PMC11904997
